Paper: PMC8903303
Source: Rummagene, which extracts columns of genes from supplementary tables. Genes are given as human symbols even where the study used another organism, and not in the table's order.

Column: ppat.1010099.s009.xlsx-Sheet1-S2_Table_Number_of_introns_found_in_the_endogenous_genes_quantified_by_qPCR_in_this_study
Caption: D10 sensitivity of several expression-matched intron-containing (ERCC8, GBE1, GJA1) and intronless (DDX28, CCDC8, ZNF830) (**S2 Table**)  Number of introns found in the endogenous genes quantified by qPCR in this study(XLSX)  Click here for additional data file
Genes (9): ACTB, CCDC8, DDX28, EEF1A1, ERCC8, GAPDH, GBE1, GJA1, ZNF830
